Gene lists read by software from the paper's tables and supplementary files (Rummagene). Names were converted to human gene symbols, whatever the organism studied; row order is not kept.

Genes (5): FOXE1, TPO, SLC5A5, TSHR, TG
Column: 41467_2022_34776_MOESM4_ESM.xlsx-Fig_4e-Unnamed_0

Paper: PMC9672394
